Paper: PMC10579421
Source: Rummagene, which extracts columns of genes from supplementary tables. Genes are given as human symbols even where the study used another organism, and not in the table's order.

Column: 42003_2023_5409_MOESM3_ESM.xlsx-FIG1B-gene
Caption: a The numbers of different types of AS events in T. marneffei-infected and -uninfected THP-**1**  Supplementary Data
Genes (1306): AASDH, AASS, ABCA2, ABCA3, ABCA5, ABCA7, ABCB8, ABCC3, ABHD12, ABHD14A, ABHD2, ABI1, ACAA1, ACAD10, ACAD11, ACSF3, ACSL6, ACYP1, ADAM32, ADAP2, ADD3, ADGRA2, ADGRE2, ADGRE5, ADGRG1, ADGRL3, ADSS1, AFG1L, AFG2A, AFTPH, AGFG1, AGO4, AGTPBP1, AK2, AKAP10, AKAP11, ALDH16A1, ALDH3B1, ALG13, ALKBH3, ALKBH6, ALS2CL, AMACR, AMPD2, AMPD3, AMT, ANKHD1, ANKMY1, ANKRD13C, ANKRD17, ANKRD28, ANKRD36, ANKRD36C, ANKRD52, ANKS3, ANKZF1, ANO5, AOPEP, AP2A2, AP2M1, AP3D1, AP3S2, AP4E1, AP4M1, APBA2, APBB3, APEX2, APH1A, APPL2, ARAP1, ARAP3, ARFGEF3, ARHGAP1, ARHGAP15, ARHGAP25, ARHGAP4, ARHGAP9, ARHGEF11, ARHGEF40, ARHGEF9, ARK2C, ARL15, ARL16, ARL6IP4, ARMC10, ARMC2, ARMC9, ARMCX4, ARMCX5-GPRASP2, ARMH3, ARRDC1, ARSK, ASAP1, ASB13, ASIC3, ASL, ASPSCR1, ATF7IP2, ATG2A, ATG4B, ATG4D, ATG9A, ATL3, ATP13A2, ATP5F1A, ATP5F1B, ATP5PF, ATP5PO, ATP8B4, ATPSCKMT, ATXN2, ATXN2L, BAALC, BACH2, BAK1, BANP, BAP1, BAZ2B, BBS9, BCAS3, BCAT2, BCL2L11, BCL7B, BCS1L, BDH1, BECN1, BET1, BFAR, BIN2, BLOC1S6, BMPR1A, BOD1, BPTF, BRAP, BRD10, BRD8, BRF1, BRWD1, BSCL2, BTN2A2, BTN3A3, C19orf47, C1D, C21orf58, C2CD2L, C2orf42, C2orf92, C5orf34, C6orf89, C8orf58, CACNA1A, CACNA1E, CADPS2, CALCOCO1, CALHM2, CALM2, CAMK2D, CAMK2G, CAMKK1, CAMKK2, CAMTA1, CAPN2, CARM1, CARNMT1, CASC3, CASP8, CASP8AP2, CAST, CATSPERE, CBY1, CCAR1, CCDC136, CCDC138, CCDC14, CCDC18, CCDC191, CCDC24, CCDC27, CCDC40, CCDC88A, CCM2, CCNB1, CCNDBP1, CCNH, CCNI, CCT5, CCT8, CD244, CD276, CD36, CD37, CD99L2, CDC16, CDC27, CDK16, CDK5RAP1, CDK5RAP3, CDK6, CDS1, CDS2, CELSR3, CENPU, CEP131, CEP170, CEP192, CEP295, CEP57L1, CERS5, CFAP119, CFAP44, CFL2, CHCHD6, CHD1, CHD8, CHD9, CHI3L1, CHKB, CHN1, CHTF18, CIAO1, CIAPIN1, CLASP1, CLK2, CLK3, CLN3, CLN8, CLPX, CLSTN1, CMC2, CMYA5, CNDP2, CNIH1, CNIH3, CNOT6, CNOT8, CNOT9, CNPPD1, CNTROB, COASY, COG5, COL6A3, COP1, COPG1, COPS5, CPLANE1, CPNE2, CPSF7, CREBBP, CRELD1, CROCC, CRTC2, CS, CSAD, CSDE1, CSK, CSPP1, CTBP2, CTC1, CTDSPL2, CTNS, CTSF, CUL5, CUL9, CUZD1, CXorf38, CYB561D1, CYB5D1, CYB5R1, CYB5R4, CYBC1, CYP2S1, CYRIB, CZIB, D2HGDH, DBF4, DCAF17, DCAF8, DCLK2, DCLRE1C, DDX11, DDX19A, DDX39A, DDX41, DDX46, DDX49, DDX60L, DENND10, DENND4C, DENND6A, DEPDC5, DFFB, DGKA, DGUOK, DHTKD1, DHX30, DHX35, DHX40, DICER1, DISC1, DLGAP5, DMPK, DMRT2, DMTF1, DMXL1, DNAAF9, DNAH14, DNAH7, DNAI4, DNAJC24, DNM3, DNMT1, DNMT3A, DOC2A, DOCK2, DOCK5, DOCK8, DOK3, DPAGT1, DPF1, DPM1, DPP7, DPP9, DPY19L2, DPYD, DRC10, DRC12, DRP2, DSC2, DST, DSTYK, DTX2, DTYMK, DUS2, E2F5, E2F6, EBF1, ECHDC1, ECHDC2, EDC4, EDEM2, EDIL3, EEF1AKMT2, EFCAB12, EFEMP2, EHMT1, EIF2D, EIF3I, EIF4A1, EIF4G3, ELAC1, ELAPOR2, ELF2, ELL2, ELOC, EME2, EML2, EML3, EML6, EMSY, ENTREP3, EOGT, EPB41L2, EPB41L3, EPC1, EPG5, EPN2, EPS15, ERBIN, ERCC1, ERCC3, ERCC6, ERCC6L, ERCC6L2, ERGIC3, ERLIN2, ERMP1, ERRFI1, ETF1, ETFA, EVC, EVI5L, EWSR1, EXO1, EXOG, EXOSC1, EZH2, FAM131B, FAM133B, FAM13B, FAM184A, FAM193B, FAM219B, FAM227A, FAM24B, FAM86B2, FANCB, FANCD2, FANCI, FANCL, FANCM, FASTK, FBRSL1, FBXO38, FBXW8, FCGR2B, FCHSD1, FCHSD2, FDPS, FECH, FEZ1, FGFR1, FIGNL1, FKBP7, FLAD1, FLVCR1, FNTB, FOSL2, FOXJ3, FOXP2, FRYL, FUT8, FYCO1, FYN, FYRD1, GABPB1, GABRA4, GAK, GANC, GAPVD1, GAR1, GATAD2A, GBA2, GBF1, GEMIN2, GFM1, GFUS, GGA2, GGCT, GGT1, GID4, GIGYF2, GK5, GLB1L, GLIS3, GLMP, GLYCTK, GMIP, GOLGA4, GOLGA8N, GOLPH3L, GON4L, GOPC, GORAB, GORASP1, GPATCH2L, GPATCH8, GPC1, GPD2, GPS2, GRB10, GRN, GSDMD, GSG1, GSN, GSS, GSTCD, GTF2H1, GTPBP10, GTPBP2, GUF1, GUK1, GYG2, HAAO, HACE1, HADH, HAT1, HAUS5, HAUS7, HAX1, HBS1L, HCK, HDAC4, HDAC7, HDAC9, HEATR6, HECTD3, HECTD4, HECW2, HEXD, HEXIM2, HIBCH, HIF1A, HIVEP1, HMGA1, HNRNPA1L2, HNRNPL, HORMAD1, HPS4, HSD11B1L, HTR2B, HYAL2, HYCC1, HYOU1, ICA1, IDE, IDH3A, IFI44, IFT172, IFT80, IFTAP, IGF1R, IGHMBP2, IKBKB, IKZF4, IL12RB2, IL21R, IL6R, IL6ST, IMPA1, INAVA, ING4, INO80C, INTS11, INTS3, INTS6, INTS6L, INTS8, INVS, IP6K2, IQCK, IQSEC1, IRF1, IRF2, IRF3, ITGA3, ITGB1, ITGB3BP, ITIH4, ITPR1, ITPR3, ITSN1, IZUMO4, KALRN, KANSL3, KCNH4, KCNN2, KDM1B, KDM2B, KDM4C, KDM5D, KIAA0586, KIAA0753, KIF13A, KIF1B, KIF23, KIF27, KLC1, KLKB1, KNOP1, KRABD4, KRABD5, KRIT1, KSR1, KTN1, L3MBTL2, LAMTOR3, LBX2, LCAT, LCLAT1, LCOR, LGALS9, LIG1, LILRA2, LIME1, LIMK2, LIN54, LIN7B, LLGL1, LNX2, LPGAT1, LPO, LPP, LRIG1, LRRC37A, LRRC37A2, LRRC49, LRRC69, LTBP1, LTBP3, LTO1, LUC7L, LY9, LYRM1, LYST, MAD1L1, MAMLD1, MAN1B1, MANBA, MANEAL, MAP2K3, MAPK11, MAPK9, MAPKAP1, MAPKAPK5, MARCHF7, MARK2, MATCAP1, MATCAP2, MAU2, MAVS, MBTD1, MCL1, MCM8, MCM9, MCRS1, MCU, MECR, MED15, MEIOB, MEN1, MESD, METAP1, METTL16, METTL2B, MFF, MFSD11, MGAT4B, MGME1, MGRN1, MIEF1, MITD1, MLLT10, MLXIP, MLXIPL, MOCS1, MON2, MORF4L2, MPDU1, MPHOSPH9, MPND, MPPE1, MRI1, MRNIP, MRPL21, MRPL22, MRPL43, MRPL48, MRPL52, MRPL9, MRPS18A, MRPS22, MRPS28, MRRF, MRTFA, MRTFB, MSH3, MSTO1, MT1G, MTA1, MTBP, MTCP1, MTERF3, MTHFSD, MTIF3, MTMR1, MTMR11, MTMR12, MTMR3, MTO1, MTRF1, MTSS2, MUS81, MVD, MVK, MXI1, MYBBP1A, MYCBPAP, MYL12A, MYNN, MYO1G, N4BP2L2, NABP1, NADK, NAGK, NAGPA, NAP1L1, NAP1L4, NARF, NASP, NAT1, NAT9, NBEAL1, NCAPG, NCAPG2, NCEH1, NCKAP5L, NCLN, NCOA3, NCOR1, NCOR2, NDE1, NDEL1, NDRG2, NDUFA3, NDUFAF5, NDUFAF7, NDUFS8, NEK1, NEK8, NF1, NFKBIA, NFKBID, NFRKB, NIPA2, NLRP12, NME6, NOP16, NPAS1, NPC1, NPEPPS, NPIPA1, NPIPB5, NPL, NPRL2, NR1H3, NR2C2, NR2C2AP, NR4A2, NRBP2, NRCAM, NRSN2, NSD2, NSMAF, NSMCE2, NSRP1, NSUN5, NT5C2, NTAN1, NUB1, NUBP1, NUCB2, NUDT2, NUDT7, NUDT8, NUMA1, NUMB, NUP155, NUP54, NUP58, NUP85, OAS1, OBSCN, ODF2, ODF2L, OFD1, OPA1, ORC2, ORMDL1, OS9, OSBP2, OSBPL1A, OSBPL2, OSBPL5, OXR1, P2RX4, PABIR3, PABPC1, PACRGL, PAFAH1B1, PAFAH2, PAK4, PAPLN, PAPOLA, PAQR5, PARP10, PCBD2, PCBP4, PCCA, PCCB, PCGF3, PCK2, PCNT, PCYT2, PDE8B, PDLIM2, PDSS1, PDSS2, PEAK1, PER3, PEX10, PEX5, PEX6, PEX7, PGAP2, PGAP3, PGM3, PHACTR4, PHC1, PHC3, PHF20L1, PHF7, PHYKPL, PI4KA, PIDD1, PIGH, PIGP, PIGQ, PIKFYVE, PIP5K1A, PISD, PITPNM1, PKD2, PKD2L1, PKP4, PLA2G4C, PLAC8, PLAG1, PLAGL1, PLCD3, PLD1, PLEKHA6, PLGRKT, PLSCR1, PLSCR3, PLXNB1, PMPCB, PMS2, PNPLA2, PNPO, POC1B, POGZ, POLD1, POLI, POLK, POLR2G, POLR3GL, POMT1, POT1, PPARA, PPDPF, PPFIA1, PPFIA4, PPIE, PPIP5K1, PPM1A, PPM1L, PPME1, PPP1CA, PPP2R2A, PPP2R5C, PPP4C, PPP6R2, PPP6R3, PRIM2, PRIMPOL, PRKAA1, PRKAB2, PRKAR1A, PRKCZ, PRKN, PROCA1, PRORP, PRP4K, PRPF38B, PRR13, PRR14, PSMC3IP, PSMD4, PSME3IP1, PSPC1, PSTPIP1, PTBP1, PTBP3, PTGR2, PTGS1, PTK2, PTK2B, PTPN13, PTPN18, PTPN4, PTPN6, PTPN9, PTPRK, PUM1, PXK, PXN, PXYLP1, QTGAL, QTMAN, R3HDM1, RAB11FIP1, RAB11FIP2, RAB22A, RAB28, RAB40B, RAB44, RAB5IF, RABGAP1L, RABGGTA, RABGGTB, RABL2B, RABL3, RABL6, RAD17, RAD18, RAD51D, RAD52, RAD54B, RAD54L2, RALGAPA2, RANBP3, RAPH1, RASA4, RASGEF1B, RASGRP4, RBCK1, RBKS, RBM23, RBM33, RBM47, RBM6, RBMS2, REC8, RECQL, RELA, RELL2, RELT, RETSAT, RFC1, RFX5, RGMB, RGP1, RHBDF2, RHOT2, RIMS2, RMP64, RNF123, RNF126, RNF167, RNF185, RNF213, RNF34, RNFT1, RNGTT, RNPEP, RNPEPL1, ROBO3, RPE, RPGR, RPL10, RPL10A, RPL22L1, RPL3, RPL9, RPLP0, RPRD1A, RPS25, RPS6KA3, RPS6KB2, RPS6KC1, RRP7A, RTEL1, RTN2, RUBCNL, RUFY2, RUMY4, S100A13, S100A4, SALL4, SAMD9, SAP130, SAP30BP, SAV1, SCAMP3, SCARB1, SCLT1, SCLY, SCMH1, SCYL1, SCYL3, SDK1, SEC14L1, SEC14L2, SEC31B, SEH1L, SEL1L3, SENP7, SEPTIN2, SEPTIN5, SERGEF, SERPINF1, SESTD1, SETD5, SF1, SF3B1, SGK3, SGSH, SGSM3, SH3BP5, SH3GLB1, SH3TC1, SHC1, SIGLEC15, SIGMAR1, SLAIN1, SLAMF7, SLC11A1, SLC16A4, SLC1A3, SLC22A17, SLC25A13, SLC25A17, SLC25A29, SLC25A43, SLC27A1, SLC29A2, SLC2A3, SLC31A1, SLC35F6, SLC38A6, SLC38A7, SLC39A11, SLC67A2, SLC75A1, SLC9A7, SLFN12L, SLX4, SLX4IP, SMARCAL1, SMARCB1, SMC4, SMG7, SMG9, SMPD4, SMUG1, SNAPC5, SNRK, SNRPN, SNX14, SNX16, SNX25, SOCS4, SORD, SP110, SPAG1, SPAG9, SPDL1, SPG11, SPG7, SPIN1, SPOCK1, SPOP, SPRING1, SRA1, SRD5A3, SREK1, SRP72, SRPK1, SRRM2, SRSF3, SS18, SS18L1, SSBP2, SSBP3, ST6GAL1, ST7L, ST8SIA4, STAMBP, STAMBPL1, STARD3, STARD9, STAT5B, STIL, STING1, STK40, STX4, STXBP2, SUCO, SUN1, SUPT6H, SUSD1, SYNJ2, SYNM, SYTL1, SYTL2, SYVN1, SZRD1, TAB3, TAF1C, TAF1D, TAPT1, TASOR2, TBC1D10B, TBC1D12, TBC1D15, TBC1D2, TBC1D31, TBC1D32, TBC1D5, TBC1D7, TBC1D9B, TBCK, TBL1XR1, TBXAS1, TCAIM, TCEA2, TCF3, TCF7, TCF7L2, TCOF1, TCTN1, TDRD3, TEAD1, TEDC1, TENT2, TG, TGFB1I1, THOC1, THOC2, THOC5, TIA1, TJP2, TLK2, TLR6, TM7SF3, TMED5, TMEM126A, TMEM131L, TMEM141, TMEM143, TMEM147, TMEM150A, TMEM161A, TMEM161B, TMEM164, TMEM208, TMEM214, TMEM232, TMEM39B, TMEM44, TMEM59, TMEM91, TMEM9B, TMOD2, TNFRSF12A, TNFRSF14, TNRC6A, TOP3B, TOP6BL, TP53, TPCN1, TPCN2, TPRA1, TPST2, TRAPPC2, TRAPPC9, TRDMT1, TRIM5, TRIM65, TRIP11, TRMT1, TRO, TROAP, TRPC1, TSC22D2, TSPAN17, TSPAN4, TTC23, TTC38, TTF2, TTLL3, TUBGCP2, TUBGCP4, TUBGCP6, TULP4, TUT7, TXNRD1, TYK2, TZMP1, UAP1L1, UBA2, UBE2C, UBE2F, UBE2J2, UBE2Q2, UBE2V1, UBE2Z, UBE3D, UBXN1, UBXN8, UGGT2, UGP2, ULK3, UPF3A, UROD, UROS, USF2, USP11, USP15, USP3, USP37, USP45, USP48, USP54, USP8, VAV3, VCF2, VCPKMT, VEGFA, VEZT, VIPAS39, VLDLR, VPS11, VPS26A, VPS29, VPS33B, VPS35L, VPS45, WASF1, WASHC2A, WASHC2C, WASHC4, WDFY2, WDFY4, WDPCP, WDR11, WDR19, WDR24, WDR27, WDR45, WDR54, WDR55, WDR59, WDR90, WHRN, WNK1, WWC2, XAB2, XIAP, XPNPEP1, XPO6, XRRA1, YIPF1, ZBED11, ZBTB21, ZC3H11A, ZC3H12D, ZCCHC18, ZEB1, ZFAND1, ZFAND4, ZFAND6, ZFP2, ZFP62, ZFP64, ZFPL1, ZFTA, ZGRF1, ZMIZ1, ZMYM5, ZMYM6, ZNF107, ZNF121, ZNF160, ZNF177, ZNF195, ZNF202, ZNF213, ZNF236, ZNF273, ZNF280D, ZNF283, ZNF302, ZNF34, ZNF345, ZNF383, ZNF385D, ZNF394, ZNF398, ZNF419, ZNF438, ZNF442, ZNF493, ZNF518A, ZNF518B, ZNF532, ZNF559, ZNF562, ZNF598, ZNF611, ZNF655, ZNF692, ZNF706, ZNF721, ZNF766, ZNF79, ZNF821, ZNF852, ZNF875, ZNFX1, ZNG1E, ZNHIT6, ZRANB3, ZSCAN2, ZUP1, ZYG11A

Column: 42003_2023_5409_MOESM3_ESM.xlsx-FIG1C-Count
Caption: a The numbers of different types of AS events in T. marneffei-infected and -uninfected THP-**1**  Supplementary Data
Genes (6): IRF3, MAP2K3, NCOR2, NR1H3, PPARA, TLR6

Column: 42003_2023_5409_MOESM3_ESM.xlsx-FIG7B-RBP_1
Caption: a The numbers of different types of AS events in T. marneffei-infected and -uninfected THP-**1**  Supplementary Data
Genes (81): A1CF, ANKHD1, CELF4, CELF5, CELF6, CNOT4, CPEB2, CPEB4, DAZAP1, ENOX1, ESRP1, ESRP2, FMR1, FUS, FXR1, FXR2, G3BP2, HNRNPA1, HNRNPA1L2, HNRNPA2B1, HNRNPC, HNRNPCL1, HNRNPH2, HNRNPK, HNRNPL, HNRNPLL, IGF2BP3, KHDRBS1, KHDRBS2, KHDRBS3, LIN28A, MATR3, MBNL1, MSI1, PABPC1, PABPC3, PABPC4, PABPC5, PABPN1, PCBP1, PCBP2, PCBP3, PPRC1, PTBP1, QKI, RALY, RBFOX1, RBM24, RBM28, RBM3, RBM38, RBM4, RBM41, RBM42, RBM45, RBM46, RBM47, RBM5, RBM6, RBM8A, RBMS3, SAMD4A, SART3, SFPQ, SNRNP70, SNRPA, SRSF1, SRSF10, SRSF2, SRSF3, SRSF7, SRSF9, TARDBP, TIA1, TUT1, U2AF2, YBX1, YBX2, ZC3H10, ZC3H14, ZNF638
